Gene lists read by software from the paper's tables and supplementary files (Rummagene). Names were converted to human gene symbols, whatever the organism studied; row order is not kept.

Genes (40): SMUG1 IFNL2 DCLK2 BBOF1 PRRC2A UNC80 TERT UNC13C MROH8 PARP1 MOB1B RFWD3 ZNF208 CEP295 CARMIL1 CDCA4 POT1 TK1 CSMD1 ATM PRPF31 ASB13 KRTAP10-4 SENP7 NMRK2 ATF7IP MPHOSPH6 TYMS DCAF4 CD247 MAGI3 CALM1 STN1 RTEL1 LRRC34 TERF2 STMN3 ATP8B4 TENT2 PROKR2
Column: fgene-13-931785.nxml--Closest_gene
Caption: MOB1B, CARMIL1, PRRC2A, TERF2, and RFWD3, and confirmed the presence of other relevant genes (**Table 1**)  Association of 42 TL SNPsLRRC34TERTSTN1STMN3POT1ZNF208PARP1PRRC2ATERF2MPHOSPH6RTEL1CARMIL1ATMDCAF4MOB1BSENP7RFWD3ATP8B4MROH8TYMSRP11MAGI3ASB13UNC80TENT2ATF7IPDCLK2CDCA4BBOF1CSMD1LINC01706TK1PROKR2CEP295KRTAP10-4IFNL2CALM1NMRK2SMUG1CD247UNC13C

Paper: PMC9315360
